Source: Rummagene, which extracts columns of genes from supplementary tables. Genes are given as human symbols even where the study used another organism, and not in the table's order.

Genes (14): ACKR3, CCL2, CCL3, CCL4, CCL7, CCL8, CXCL1, CXCL10, CXCL12, CXCL13, CXCL2, CXCL3, CXCL9, CXCR4
Column: pone.0303296.s007.docx-0-fold-increase

Genes (19): ACKR3, CCL2, CCL3, CCL4, CCL7, CCL8, CXCL1, CXCL10, CXCL12, CXCL13, CXCL2, CXCL3, CXCL9, CXCR4, MCAM, S1PR1, S1PR2, S1PR3, VEGFA
Column: pone.0303296.s009.docx-0-Unnamed_0

Paper: PMC11098361
